Paper: PMC5960634
Gene lists read by software from the paper's tables and supplementary files (Rummagene). Names were converted to human gene symbols, whatever the organism studied; row order is not kept.

Column: v1.xml-Table_1-Gene_name
Genes (8): CYP2A6, CYP2B6, ESR1, GAPDH, GRIA1, GRIA2, GRIA3, GRIA4
